Paper: PMC12486599
Source: Rummagene, which extracts columns of genes from supplementary tables. Genes are given as human symbols even where the study used another organism, and not in the table's order.

Column: Data_Sheet_1.pdf-3-Unnamed_0
Genes (10): C6, PLAC8, C4A, C12orf57, SUPT20H, C3, C7, C9, C5, C2
